Paper: PMC12234874
Source: Rummagene, which extracts columns of genes from supplementary tables. Genes are given as human symbols even where the study used another organism, and not in the table's order.

Column: 41523_2025_785_MOESM1_ESM.docx-0-gene; 41523_2025_785_MOESM1_ESM.docx-0-avg_logFC
Genes (537): TKTL1, TFAP2A, CTTNBP2, TPD52L1, NUPR1, BTBD9, CD63, QPRT, SEC24A, PROM1, ICOS, AK5, FAM13A, GNG2, RP2, TLE1, SLC39A3, ZNF786, CHST2, SPOCK3, CXCL1, PPIC, NOTCH3, ARHGAP32, NEK7, EIF2S3B, SACK1H, PPP1R15A, NUP58, BRMS1L, MYOM2, TMEM203, GOLGA8Q, EGFR, PTH2, SGK1, KIF18A, CLDN4, XCL1, IRX3, ACKR1, NFAT5, MAPRE2, RBP7, PHLDA1, CCNH, SIGLEC7, JUP, USPL1, RPL22L1, P2RY14, CEBPD, FABP4, PBX4, HBP1, ELOVL5, RNASEK, FKBP4, HSPA1A, CD163L1, MRTFA, ATF3, PRSS8, TNF, MS4A2, SAMTOR, GLA, SDCBP, EVPL, RAMP1, PYCR1, RAD9A, THRSP, KLK6, VAMP2, CDK17, SERPINH1, IKZF2, DNAJA1, CTTN, IL21R, PELI1, SERPINB6, CNOT6L, PBX1, ARL5B, HSPA1B, IL21, EFHD1, CD9, TPSB2, RNF39, CTNNAL1, COPS2, IFNG, GK, SORBS2, H2BC12, S100A8, ZNF410, ACTN1, ZNG1B, KLRK1, PTP4A1, HSPD1, CST3, LY6K, RASL11A, TUBA1C, ADIRF, MARCKS, IVNS1ABP, S100A2, KLRC4-KLRK1, INSIG1, STAT4, SLC2A3, SERPINB3, MFSD2A, TJP1, TTC38, H2AX, SMIM22, SPON2, CCND1, INHBB, ARPC1B, ITK, RASL12, CX3CR1, CTLA4, STARD7, FOXN2, MAOB, PARS2, TAX1BP3, ZNF10, PCDHB2, KRT19, MCM3, PCDH1, DUSP16, PPAN, PDE4B, EGLN2, CSRNP1, HES1, BRAF, KLRC3, TAGAP, CACYBP, AZIN1, APOBR, MON2, HBQ1, GFRA1, HSPE1-MOB4, TUT1, NDRG2, TMEM217, FAM3B, RNF138, TSC22D2, SNF8, PDGFRB, FCGR3A, BACH1, PPM1D, CD109, CCL21, NAA10, CTNND1, MPZL3, TMEM150C, MSRB2, PRF1, DUSP1, SLC52A3, KNOP1, ZNF490, SLC20A1, BTAF1, HPD, CLU, DNAJC12, H2BC5, PRNP, FAAH2, GOLPH3, RNF19A, CTH, MRPL18, HGD, MARVELD3, KRT8, NPW, TNFAIP3, CLDN5, VWF, GPCPD1, SIK2, SEZ6L2, AP1M2, FGFBP2, AKR1C3, HYAL2, SLC1A7, HOXA7, SPDEF, LAMA5, MEF2D, SAT1, NPIPB4, FOS, MESP2, EMCN, GCH1, NOCT, PARP6, SRGAP1, RHOBTB3, FXYD3, KIAA1191, FAM107B, MAL2, NDUFC2, SYBU, CHD2, DNAJB1, KCNA3, ARL2, TEAD3, TAF4B, TMEM125, CARD14, PLVAP, IRF4, ZNF484, ANXA1, GADD45B, KBTBD8, NAF1, TMEM135, XCL2, NFIX, RANBP2, NDUFA7, ZFAND2A, CXCR2, KRT18, EZR, S100A9, HIBCH, MISP, UBE2C, TPM1, OSBPL3, CST6, EGR2, PTPRF, EMP2, CBLB, RELT, IL5RA, PNP, HIVEP1, YES1, APBA1, RARRES1, KLK5, PGM5, IFRD1, ZNF7, EPCAM, WDR47, RASEF, CLDN8, ELL2, C19orf33, CD24, LRP2, CKS2, SERINC2, NOL12, MTCL2, SLC6A14, DOP1B, TMC5, EPOR, OAZ2, SLC38A2, S100A16, SERPINB9, SPSB2, MACROH2A2, GLYATL2, NR4A2, GPRC5A, ANKRD37, LRATD1, HARBI1, SLC7A5, NPY1R, FGG, GSPT2, ENAH, DNAJB4, TNFSF9, AHSA1, GNA11, CDK16, A2M, MAP1LC3B2, DEDD2, FBXO25, PLPP2, SLCO2A1, OCLN, BACH2, KDM6A, CHIC2, CASKIN2, MDK, CDH1, TMEM74B, IPMK, CYSTM1, SELENBP1, CAP2, DCLRE1B, PAM16, BACE2, SULT1C4, RARA, ABLIM1, RHOV, CD40LG, MAPT, PER1, MBNL2, HSPA8, CDC14A, KRT6A, RMI2, AGPAT4, TSFM, NECTIN2, STIP1, ADK, HOXC9, TM4SF1, ID3, ANGPTL4, MLPH, C1orf210, HSP90AB1, ARL15, ABHD5, MYH11, NLRP3, MTARC1, AURKC, FOLR1, SPARCL1, AHR, MAGEF1, GIMAP1, ITGAV, HNRNPLL, SOD3, TINCR, EIF2AK3, PRXL2A, CRY1, DHRS7B, PGAM4, CNN3, NME5, CPE, LRCH4, FRZB, ZC3H12A, ETFB, C21orf91, SELENOI, ZNF385D, NPAS2, TINAGL1, RGCC, LMBR1, CCN1, ECH1, TTC28, CCL1, YPEL5, RIMS2, STC1, BLTP3B, CPA3, CHORDC1, C1QTNF1, IGFBP7, TLCD3A, PRELID2, BCAM, EFS, NDUFA11, HBB, APOD, RHOB, MOB1B, HSPA4, SLPI, DHRS2, PLAA, MRPL12, PRSS23, KRT6B, BAG3, EDN1, CDKN1A, TUBA4A, TPSAB1, LY6D, SERTAD4, MCOLN2, DDIT3, F3, ATXN7L2, NCKAP5, UBE2D1, FASTKD1, RALGAPA1, C6orf141, CTAG2, ELF3, INPP5F, CDC42EP3, THAP2, TRIM29, RAB30, NR4A1, PTGDS, PYCR2, EBF4, RNF10, TFAP2B, SERF1B, ZC3H12D, RTL8B, NR4A3, NFKBIZ, B3GNT2, HLA-G, ABHD14A, PRR15L, SLC39A8, ZFP36, CRABP2, S100P, ZNF747, WARS2, ZFAND5, PLPP3, KLF6, ZNF595, STXBP2, RAB17, NDUFA13, SPTLC1, C6orf15, LPIN3, RILPL2, GLS, RBP1, MMGT1, TRAF4, RHOH, GNA13, ANKRD13C, IL2, PRLR, ZNF267, HSPB1, OPRPN, MPP7, FIBIN, ZHX2, EPHX1, RLF, HSPA6, SOD2, HSPH1, GLUD1, ZNF749, PAF1, CAVIN2, STC2, ABCC1, TTYH1, OAT, TP53INP1, P4HA1, SRARP, TIMP3, RBBP8, IRX5, AMD1, PTPN22, FES, KCNJ8, NEU1, MXD1, C1R, SOD1, GSN, DENND4A, PIGA, H2BC11, EDARADD, AZGP1, RADX, LRRFIP2, KRT16, LURAP1L, FN3KRP, RBKS, LGALS12, ERBB3, HSPE1, ZNF597, CXXC5, PDZK1IP1, CA5B, PRSS57, KLK10, TACSTD2

Column: 41523_2025_785_MOESM1_ESM.docx-2-Gene_name
Genes (7): IL1B, CD68, TNF, GAPDH, NR4A3, IL6, MRC1

Column: 41523_2025_785_MOESM1_ESM.docx-3-Supplementary_Table_4_Signature_gene_sets_of_M1-like_and_M2-like_macrophage_phenotypes
Genes (10): TNF, IL12B, IL1A, IRF5, IL1B, CMKLR1, IL23A, IL12A, SOCS3, NOS2

Column: 41523_2025_785_MOESM1_ESM.docx-3-Supplementary_Table_4_Signature_gene_sets_of_M1-like_and_M2-like_macrophage_phenotypes_1
Genes (39): SIGLEC1, IL4R, EGF, MMP9, CTSA, LYVE1, MRC1, IL4I1, MMP19, MMP14, CCL17, CSF1R, CTSB, WNT7B, FASLG, FN1, CCL18, CCL22, CLEC7A, CD163, CCL4, TGFB1, IRF4, TNFSF8, CCL24, CCL20, TGFB2, VEGFA, IL10, VEGFB, VEGFC, TNFSF12, CD276, MSR1, VTCN1, VEGFD, CTSD, CCL13, TGFB3
